Paper: PMC2882057
Source: Rummagene, which extracts columns of genes from supplementary tables. Genes are given as human symbols even where the study used another organism, and not in the table's order.

Column: v1.xml-TABLE_3-Unnamed_1
Genes (31): AGA, ARHGAP6, BCAS1, C5orf22, CACNB2, CAMK2D, CDH13, CHSY1, CNP, CPNE9, DGKG, EGR1, ENPP2, GPR37, ITM2A, JUN, KCTD12, MATN2, MBP, MOBP, NFIB, NPTX1, NREP, PLLP, PPP1R16A, RPH3A, SOWAHA, SREK1IP1, TMEM17, ZFPM1, ZNF703
